Paper: PMC3625688
Source: Rummagene, which extracts columns of genes from supplementary tables. Genes are given as human symbols even where the study used another organism, and not in the table's order.

Column: nihms430518.nxml--Biomarker
Caption: **Table 3**  Median inflammatory mediator values for neonates who did (BPD+) and did not develop (BPD−). Data represent median (25th %, 75th %) and are measured in pg/mL after log transformation. P-values from the comparisons of individual biomarkers between the BPD groups are displayedIL-1raIL-1bIL-4IL-6IL-8IL-10GMCSFMCP-1bMIP-1aMIP-1bTNF-alphaVEGF
Genes (7): CCL2, IL10, IL1RN, IL4, IL6, TNF, VEGFA

Column: nihms430518.nxml--Inflammatory_Mediator
Genes (7): CSF2, IL10, IL1RN, IL4, IL6, TNF, VEGFA
